Source: Rummagene, which extracts columns of genes from supplementary tables. Genes are given as human symbols even where the study used another organism, and not in the table's order.

Genes (65): GRAP2, OR8U8, MTCL3, IZUMO1, FAM187B, IFIT3, POFUT1, SFTPC, ALPP, KIAA2013, RPL13, HS3ST1, FOXN3, LIPJ, TXNRD1, MT4, ENO1, SLC13A5, RAB11FIP3, XAGE1B, P3H4, PAEP, NEDD9, SGCB, MT-CO2, EPB41L2, SLC27A2, RPS4X, CDCA3, TLX1, GP1BB, CYP11B1, OGG1, YIPF3, ASAP1, GPR142, FTL, MRPL48, FOXP3, MAP4K2, MOGAT3, CCN1, HACD2, NOL4L, ECHS1, RPSA2, CRYM, UBTFL1, OR13C5, SLC25A1, CNGA2, DHDH, FMO2, ART4, CTSO, TOM1, TRMT112, FRMD1, ISG20, RPS28, SLC39A10, TMEM134, DRC7, ACY1, UGT1A5
Column: Table1.XLSX-Sheet1-Gene_name
Caption: Click here for additional data file

Genes (66): SGCB, MAP4K2, LIPJ, ALPP, POFUT1, CYP11B1, TXNRD1, SLC39A10, UGT1A5, SLC13A5, GPR142, MT4, YIPF3, CNGA2, FRMD1, RAB11FIP3, NEDD9, GRAP2, MOGAT3, ENO1, SLC27A2, GP1BB, OGG1, IFIT3, SFTPC, FAM187B, TOM1, FOXP3, ART4, RPL13, ISG20, HACD2, DRC7, ASAP1, LY6G6D, FTL, TLX1, IZUMO1, FMO2, HS3ST1, ECHS1, EPB41L2, OR13C5, KIAA2013, MTCL3, CRYM, MRPL48, RPSA2, TRMT112, ACY1, XAGE1B, RPS28, FOXN3, DHDH, CTSO, SLC25A1, NOL4L, RPS4X, OR8U8, PAEP, P3H4, TMEM134, MT-CO2, UBTFL1, CCN1, CDCA3
Column: Table1.XLSX-Sheet1-Gene_Symbol
Caption: Click here for additional data file

Genes (63): SGCB, SFTPC, KIAA2013, CRYM, ART4, TOM1, HACD2, GP1BB, SLC13A5, RPS4X, NOL4L, RPL13, IZUMO1, FTL, UBTFL1, LY6G6D, RAB11FIP3, DHDH, PAEP, MRPL48, FAM187B, ALPP, MTCL3, GRAP2, P3H4, CNGA2, TRMT112, CTSO, ENO1, YIPF3, MOGAT3, IFIT3, TMEM134, FOXN3, ISG20, MAP4K2, CCN1, NEDD9, FOXP3, MT4, TXNRD1, ASAP1, XAGE1B, OR13C5, DRC7, FMO2, POFUT1, UGT1A5, CYP11B1, SLC25A1, TLX1, SLC27A2, HS3ST1, ECHS1, LIPJ, RPS28, OGG1, SLC39A10, ACY1, EPB41L2, CDCA3, FRMD1, GPR142
Column: Table1.XLSX-Sheet1-converted_alias
Caption: Click here for additional data file

Genes (1910): SERPINA5, NUCB1, MRGPRX1, AIF1, ZFP90, AFF2, CCL26, PTN, NEFM, DBNL, ANG, NR2C1, MIP, ADRB2, SRGAP3, PANK1, PRKAB1, NUDT1, SEMA5A, ARRB1, PAK6, NANOS3, LOC107987479, KRT31, OPTN, CXCL8, ALDH2, SELENOP, PSPH, HGF, HSPA1L, MSC, PPM1H, SLC18A3, HSPA1A, RBM19, IL23A, ACO1, IREB2, ATG5, NLRP3, RAB4A, GSTT1, SOX2, CALD1, CCL5, GPNMB, DST, THBS1, CYP2D7, SNCG, MT-ND2, TP53, DPP4, NTRK1, ITGAM, MFHAS1, MC1R, SMN1, FGF8, ATP7A, PANK2, CYLD, HSPD1, SLC22A5, NPC2, ZNF763, STXBP3, KLF4, CAST, GC, MT-ND5, SH3BP5, PPP2R2B, STAT4, TIMP3, KCNIP4, PSAT1, CBLIF, H3C11, HSPA5, OMP, HPD, CALR, CYC1, PTGER2, RFC1, UMOD, MMP3, EPHB1, ATXN10, KLF9, GRK6, BGLAP, FOXA2, GJB6, FGF18, SEPHS1, UCN, TCOF1, NAT2, SATB1, NFE2L2, UBE3A, CALCR, PPP4C, POMC, CX3CL1, ATXN3, GORASP2, SMPD2, DRD4, CLOCK, TNMD, UBQLN1, KLK6, PDIA2, PRSS55, PROKR2, BAG5, NTF4, GABARAPL2, PCNT, ACAD9, B3GALT4, CCDC62, GPRC5D, BIN3, HIVEP3, VPS11, CDC42, RAB7B, PTK2B, APEX1, NMS, KHSRP, ABCB6, IL1RN, PTEN, PRDX5, UTS2R, SCN9A, MMRN1, LGALS4, CCR7, SLC6A8, PRDM6, CST3, RGS4, WASHC1, SPTBN1, TRAPPC4, MTR, TPPP, HTR1B, FGF23, PLIN4, DCTN4, G3BP1, CNNM2, RGS9, COPE, GPR151, FEZ1, ZNF569, NDUFAF2, OPRM1, ATOX1, KHDRBS1, ZGPAT, LMX1B, RPL6, ELAVL1, COL5A2, GBA2, PELI1, NEK1, CASP6, TPSD1, EIF2B1, HCRTR1, CALB2, DNM3, DGKD, DNER, PODXL, TPH2, FBXO41, SRRM2, ISG20, TRAP1, SPRY1, WNT5A, PSMC4, TMED7-TICAM2, FKBP4, DNAJC6, ENO2, GBF1, SCGN, TH, PHYHD1, PPIF, HDAC4, PROK2, CHMP2B, NDRG1, FOSL2, TMEM106B, CHRNB4, LYPD5, MMP8, CTSC, DNAJC14, TWNK, ADAM17, OGA, HLA-B, P2RX4, MAP3K3, AFF1, PRKCG, EBF3, REG1A, SIRT2, F2, APBB1, LPAR3, COX5A, EDN1, ARPC3, TRIM27, ELK3, PDE7A, EPHB2, CPOX, WFS1, ITGB2, GLUL, TLR4, SLC25A28, MTHFR, TOMM20, ADARB2, NUS1, SEC22A, PPID, PPARD, VIPR1, FAS, IGF2, PSG5, SQSTM1, TLCD3B, FGG, PTGES3, FGF13, ANXA5, VSNL1, SLC11A1, SESN3, TMBIM6, GPR37L1, ESRRG, CACUL1, SEL1L, GSTP1, CD55, AMBRA1, FGF1, GAD2, ST3GAL2, MT1A, PRKRA, ACTB, CNTNAP2, RGMA, SATB2, XYLT2, ADCY5, CTNNBL1, OPN1MW3, MAP2K7, GLB1, CCKAR, SORL1, VPS41, CNKSR3, NPDC1, GSTM1, CSF1R, TRPC6, KCNJ4, HP, IL17D, ABL1, SPHK1, CXCR4, HMOX2, MARK1, TUSC2, PIGC, USP24, TMPRSS6, PLK2, CDKN2D, LTA, PTPN6, RIPK1, FRY, SLC7A1, TNFRSF14, GRN, LAMP2, IL7, APH1B, SEC16A, NPPC, PGLYRP2, DBH, ANGPT2, SLC39A8, ESR2, TXN, DLD, CD38, ATXN2, SCN1A, RALBP1, BNIP3L, TIGAR, SMARCA1, KEAP1, NOL3, LGALS1, MT-ND1, L1CAM, SLC39A2, RIPK3, IGF2R, SRA1, PROP1, MCOLN1, PRDM2, MAPT, ATP1B4, CYP1A1, CADPS2, LIG4, NDE1, HCN1, VDR, CCDC154, UBC, HMOX1, TMEM175, MAPK3, ST8SIA4, TRPM2, PPP1R2C, H3C7, OSMR, QDPR, FXN, PM20D1, DUSP8, CRISP2, MEF2D, EGR1, ACP3, ALOX5, GCG, PTPN22, GRIN2D, GABBR1, P2RX2, DPYSL2, FST, MAP1LC3A, IDE, GSTO2, SESN2, DCUN1D1, IP6K2, SV2B, LRP1, NDUFV2, SLC6A13, KRT7, CIT, SHH, IL13, TNFRSF1B, SNX3, TRIB3, PLAG1, CBS, PHLDA2, AGT, TUBA1A, SEPTIN5, GRM8, STX1B, DRD5, GPX6, CTSD, KCNJ6, HMGXB3, GPR3, CHRNA4, FKBP1A, OXER1, NCSTN, LCN1, GIT1, PPARGC1A, LAMC2, MAPK8IP1, SGK1, CRY1, PROCR, PRKCD, ZNF646, CYP3A5, C4A, PAFAH1B1, CDK6, SHMT2, LONP1, ANKRD50, RPL14, GTPBP6, PDCD2, RAB3B, LRP2, TALDO1, NPY, ADA, GCH1, MSRA, CSNK1D, XIAP, STUB1, MSMB, GALC, ITPKB, CA2, HTR1A, SHOC1, SARM1, NEIL1, RMDN1, TIAL1, MYL4, CDK1, FGB, PPP1R13L, CALCA, CYP4F3, XPR1, PRRX2, ATG16L1, H3C8, ASAP1, P2RX5, SERPINA3, BMAL2, TKT, LRRK1, GLI1, GNAL, IL2RB, UCP1, CSF1, LRPPRC, SLC40A1, TFB2M, GLP1R, PPP3R1, PTPN5, CHI3L1, IFNAR1, FTL, PRDX1, DCN, PON1, GPC4, CD180, TET1, CDK5R1, TICAM2, LPA, LRP10, PPP1R1B, ANK2, MAP3K5, UQCRH, P2RY6, HSPA1B, CHM, VEGFA, IAPP, DDRGK1, PHACTR2, CAPN1, TAOK2, MPRIP, THOP1, PINK1, ACTG1, MAP3K12, TPCN2, JUP, PCNA, BUB1B-PAK6, NEFL, NELFE, DRAXIN, RHEB, OXR1, C4B_2, SLC16A1, NDUFS4, HCLS1, RPS6KB1, ANKHD1, PAH, SERPINA1, COL13A1, APAF1, NPM1, EIF2B2, SGSM3, BRCC3, ATN1, EPHX2, USP40, ELF4, ASAP2, ATG13, PLK1, RGS10, PAM, RABEP2, SELENOT, GPX1, SIRT7, SLC45A3, NCS1, ANK1, RMC1, UBE2L3, HS1BP3, MTIF3, PLD2, LPO, PLXNA4, GK5, PSENEN, GALNS, WNT4, GPR6, TMED9, SKP1, VCP, CD200R1, AIFM1, CNGA1, AXIN1, HFE, DNAJB1, EEF1A2, KCNA5, CHCHD2, WAS, APOE, BACE2, NACC1, PENK, ORAI1, DBN1, RAB32, CTSZ, VSX1, MKRN2, MTNR1B, NFKB2, ANO3, NBL1, DUSP2, CEL, PQBP1, TYMS, SIPA1L2, NT5E, P2RY1, FAM47E-STBD1, HCN2, SLC17A6, SV2C, USP3, HOXD13, SOAT1, TRPC1, MT1E, PRSS21, PSMC1, NRF1, MT3, HIPK2, AVP, CDKN2A, F9, DYRK1A, TBC1D5, P2RX7, MZB1, TMC3, PREP, NES, MPHOSPH6, HIF3A, CDNF, RNF11, CHORDC1, AKR1A1, CUL1, DNMT3B, CASP3, KDR, DNMT1, BMAL1, AGFG1, MT-CYB, TPM1, ADGRB1, FSD1, IL6, TRIM32, CHAT, POTEM, IL17A, CXCL12, ATP1A3, MCAT, HSPA4, COASY, SMPD3, CASP7, TCIM, USP25, APOC3, HLA-A, ZNF746, SLC2A13, YKT6, SIRPA, ZNF184, DEPDC7, FAAH, PDIA3, TYW1B, FXYD1, GRM5, PDE7B, ATF4, PTPRC, TNIK, SLC41A1, KREMEN1, CUX1, CD59, STMN2, ALAD, PNO1, ATM, PDC, ELAVL2, TFEB, GRK3, PRKN, FAF1, MBD5, MACF1, NPAS2, EIF4A2, KL, LRP6, PXDNL, CAT, HERPUD1, SLC6A2, CCN6, CHRNB3, PARK7, MICOS10-NBL1, PSMB9, SLC1A1, CTIF, TFAM, MT2A, PPIL4, AKT1, PSPN, EEF2, FCGR2B, ACAD8, PRL, MECOM, MAK16, SPTSSB, CD19, LBP, HTR6, VGF, TFRC, SLC33A1, NTRK2, ACMSD, SLC30A10, RTN4R, PON2, ITPR3, DECR1, FTMT, PDIK1L, CASK, AQP1, SIRT5, ARFGEF1, PLEKHM1, GRP, ARID2, LAG3, IL1A, MMP1, PYCARD, MAG, SLC18A2, BCR, ACHE, PGLYRP1, P4HB, HSD17B6, ARL6IP5, PICALM, GRIN2B, OPN1MW, APLN, NR4A1, LAMP3, DAXX, TEF, PPIL1, MFAP1, CYBB, C4B, PIK3CG, FKBP10, PPIL6, CASR, UBTF, IL9, FKBP2, FGF20, ACE, EBPL, SP1, ST8SIA3, PITX3, TMEM59, NUCLEOLIN, SIRT1, DNM1L, KRT10, PTPA, WNT1, CYP27B1, SHC3, SERPINE1, PRKD1, NCAPG2, NTF3, SOD1, PHB1, WWOX, ARIH1, RAPH1, MTRR, CHCHD10, GFPT1, FDXR, PLEK, SCN8A, H3C2, USP15, DOCK3, TACR1, ATP13A2, PCMT1, ATP5F1B, BCL2L1, IL4, USP30, MAOB, HEXA, SNAP23, HSP90AA1, RNF19A, SUCLA2, NPTX2, AHSA1, CYP17A1, GABPA, MCTS1, NDRG2, IL27, ECD, CTSB, GDF15, MME, NEFH, DNAJA2, ARR3, SLC8A1, GPER1, SETD2, PRKAR1B, GRIN1, POLR1D, MCU, TPTE2, PGP, FBXO8, SCN2A, SLC7A5, KMT2A, GBA1, CREB1, SIRT3, RET, MDGA2, YWHAH, IMMT, FMR1, DRD1, HSP90B1, DNAJC5, SNCB, MAS1, TF, HLA-DRB5, RNF146, ATP6AP2, INSR, CYP3A4, TPSG1, TXNRD3, NR3C1, BMS1, HCRT, ACE2, TBX4, RMDN3, EPO, F2RL1, MAPK8, PDSS1, ZNF629, WASF2, IL33, DPP7, CAV1, MSX1, DAPK1, CDH8, ELAVL4, S100A10, FUS, TXNRD1, TAP1, NMD3, CEBPB, CDKL5, POLG, CMA1, CALB1, IKBKB, HNF4A, SLC2A9, SPG7, MGMT, REM1, QRSL1, KANSL1, TMEM230, TIMP2, TINAGL1, UCP2, HCAR2, ZFPM1, TYROBP, COX10, GPR158, PHOX2B, TXNIP, MTX1, SPAG11A, NRG1, SPR, ISG15, GAD1, ATXN8, HAPLN2, CD36, XRCC3, ULK1, USP1, ADAM10, MARK2, AGO2, CCR5, MTHFD1, TOX3, HSD3B7, KLK3, PRKAR1A, EIF4E, GRM3, CCKBR, GPR88, HRH3, SYVN1, GAPDH, MYD88, TIMM8A, STXBP1, RNH1, HAMP, CLK1, YWHAG, RB1, RRAS2, SLC16A7, GSK3B, DGKQ, TIPE2, VCAM1, GLA, GAL, PDE8B, TMED10, NXF1, BCL2, ZGLP1, TGFB1, FAM47E, DLGAP4, WNT3, PIK3CD, H3C4, TCF3, CYP2C9, PAWR, AMFR, AMIGO2, SNRNP70, FCGR3B, JTB, NOS1, ARSA, TSPO, BRAF, HDAC1, SEPTIN4, NPEPPS, BECN1, SYBU, PEDS1, VPS29, FBXW7, GJC2, CD24, TLR2, TRAF2, TREM2, H3C1, INPP5K, LGMN, SOCS3, ABCA1, GTF2H1, TPO, AGER, PPP1R17, TAL1, RAB3IP, FADD, RPH3A, MCF2L, LAMB2, LGALS3, PTGS2, OGDH, LEP, EIF4G1, EPHX1, TLN1, FGF2, LRRK2, SMPD1, RTN1, NLN, MTDH, H3C10, UGT1A9, AKR1B1, CRP, CYP1A2, TRPM7, TRAPPC2L, C9orf72, ARC, XK, CRYAB, COX8A, HIF1A, NR3C2, PDE1B, GIP, NDFIP1, FOXO3, UBAC1, RAB35, TMED7, PARP1, FTH1, TGFB2, MTTP, GLI2, PER1, PDYN, GLUD2, ERBB3, TRAF6, ITPR1, RHOV, NGF, BMP2, SERPINF1, SLC1A2, NDUFA1, SST, IFNG, SLC8A3, CYP2C19, GIGYF2, CDCP2, VPS26A, CSRP3, DLG2, DDIT3, PLXNA2, PTH, RING1, MCIDAS, FHL5, ROS1, IL10, B3GAT1, ASCL1, GRIA2, KLK2, APP, XBP1, SEC14L2, DNAJB6, NKTR, FCER2, TYR, GRIN2C, S100B, MOG, UTRN, BAG1, NLRP1, DNAJC13, MT1B, FOXA1, TIMP1, PAGR1, DDIT4, SNCA, LAD1, EIF2B3, HLA-DRB1, SKIL, RXRA, MMP7, ROCK1, FKBP5, GHSR, DCC, PRKAR2A, FUBP1, ST13, NDN, ACTBL2, CRY2, GLRX, SIAH1, PITX2, SLC7A11, ERBB2, PSMD11, HEPH, HPGDS, STK35, MAP1LC3B, CALCOCO2, VAPB, LSAMP, BDNF, MAP6, EGLN1, FA2H, UBE2V1, TGM2, RRN3, TARDBP, DMPK, ELOVL7, PGLYRP4, PIN1, RNF41, NPC1, ARG1, CCDC82, ERCC6L2, MTA1, RNASE4, PDAP1, SETD1A, NOTCH4, STAT1, MCHR1, RBMS3, SLC25A27, APLNR, PNMT, TLX2, NEDD8, IL13RA1, ABCB1, AQP9, MPZ, TOR2A, HNRNPA1, SCD, MYDGF, LRPAP1, ERG, RAB7A, CDKN1B, STK39, FABP3, CYP2B6, ZSCAN21, NOCT, IL18, HLF, PLG, ADIPOQ, UNC13C, LMX1A, CAB39L, EEF1A1, HEATR3, CCL2, HTR2A, BMX, FYN, PTGER4, PIK3C2B, CTNNA3, PROC, TRIM9, MINDY4, FKBP1B, GPR78, MPO, ADH7, CDA, GJB1, RAB29, RRAS, HSPB3, CNR2, TNFRSF4, ADH1B, STAT3, NCK2, E2F1, NSF, GOLGA6A, VPS35, CDKN1A, CHIT1, FBP1, SYNM, AGTR1, MRPS30, P2RX3, RIT2, GPR17, HCN3, RBM3, SLC20A2, A2M, PRKAA1, INS, CHRFAM7A, TBP, MTPAP, FAIM2, NECTIN2, ITGA8, NPPB, PLPPR1, NOX1, GNPDA2, POTEF, PRKACA, PSMB8, MEF2C, FBXO2, S100A9, CRHR1, TUFM, STH, CLN3, YWHAE, SLC2A14, HLA-DRA, NDUFS7, ATG7, CD69, OPA1, HSPB2, CTSK, LGR5, NR1I2, PIEZO1, SOX6, SOD2, NEUROG2, POLDIP2, REST, MTOR, CWC22, MAP2K2, CRYZ, CYP2E1, MEFV, VIP, INPP5F, NDUFS3, MOK, PDSS2, NFE2, ALDH1A1, BACE1, RCBTB1, LAMP1, MFN2, ADH1C, CD44, GRK2, HK2, RPS27A, PVALB, GRIN2A, EHMT1, RAD51, SLC8B1, POU5F1, SALL1, RPL23A, ABCA7, RER1, LINGO1, LOC102724334, RENBP, SLC2A4, GHR, LIN28A, VPS13C, RPS6, FSD1L, TST, CCN2, MAP4K4, MFGE8, SUGT1, FGF9, DRD2, CTSL, HSD17B13, THY1, RPS8, SART3, AGAP1, NFKB1, POU2F1, CFB, TRIM17, CDK5, GPR65, ATAD1, APOA1, MCPH1, SGTA, DNAJC1, SLC6A4, BIN1, PARL, SLC6A3, SRY, ATP13A4, FOXO1, C19orf12, GPR139, CLU, PEBP1, CAV2, SPAG11B, GDNF, FPR2, GPX4, ADORA1, GSPT1, UCHL1, FASN, GJB2, RAN, OPRL1, PSEN1, SREBF1, HDAC6, SIGMAR1, CD34, TNK2, CCR3, RAP1B, ATP2C1, EZH2, NCEH1, SIGLEC7, TRAT1, F12, FLNB, TAC1, ADAMTSL1, TAS1R2, MAFF, SLC25A3, GATA2, SI, AFDN, RNASE1, POLB, FBXW12, COMT, LDOC1, TRAM1, MMP2, ATG12, CNTN2, PEAK1, SLC1A6, TOR1A, PPY, MRC1, RAP2B, CHRM3, PPP1R15A, NOD2, DDC, SLC6A11, IGF1R, PTPRU, UQCRFS1, STBD1, CRMP1, TREM1, SERPINF2, ASXL1, ABCC8, SAT1, OPN4, GSTO1, GDF5, ATF2, TTR, PLA2G1B, SCARB2, PEA15, MS4A6A, TRIM10, SLC19A1, PIAS2, FBRS, ADCYAP1R1, CTRL, RAB1A, SNRPF, SPP1, CD200, IDUA, PRSS53, MTFMT, PPIL3, NEUROD6, COQ2, HTRA2, BAG3, AXIN2, ITIH1, HK1, PRNP, ICAM1, DLG1, PPARG, PSMD6, TMEM229B, ISYNA1, G6PD, TBC1D9, SEMA6A, SPPL2C, PTPRA, PTBP1, OR10A4, IGF1, CACYBP, CLSTN3, MYCN, MAP1B, SNCAIP, PRDX3, PDXK, RAC1, ACTG2, NUCB2, GRM2, TET2, MYO5C, HTRA1, SF3B1, RAB8A, SYT17, SMS, YWHAZ, LIFR, VIPR2, PPIG, HTT, HSPB1, SH3GL2, RREB1, GABARAP, EGF, BMI1, MED1, ATR, CASS4, EIF3A, CASP1, NOTCH2, LIF, DHRS11, SMN2, TRIM41, SCLY, ADORA2A, EEF2K, APRT, CX3CR1, CHRNA5, HSPA8, OGG1, RTL10, FBXO48, MYC, H3C3, PSAP, KLF6, LMNA, HAS2, LHFPL2, OCM, CTNNB1, EPRS1, TRIM3, EIF2S2, PDE10A, APOD, USO1, NPPA, ACOT7, ACSBG1, PSMG1, NQO2, MAP3K13, HLA-DQB1, NUFIP2, SOST, FBXO9, MBD2, UBB, ASIP, NRGN, COL11A2, PSMA2, WBP1L, OPN3, H2BC12L, DLGAP3, TCL1B, EGFR, ZNF512B, MLKL, EIF2B4, TFB1M, MBP, MX2, DNAJB9, RUNX1, APC, P2RX6, ASAH1, GDF1, GSTA4, QSOX1, NR0B2, RSPO2, ROCK2, VHL, NAGLU, CHST1, EXOSC6, DICER1, GPX7, FKBP7, KNG1, PGK1, TBK1, STX6, SGCA, TAF1, MAPK10, RPSA, NUP62, VIM, MIF, NUCKS1, SMG1, GFAP, ZNF436, ZP3, AOC1, DAPK2, KCNMA1, TMPRSS9, NHS, HSF1, PTGDR2, MAPK14, SIT1, NFKBIA, HNMT, DENR, COPS5, CNTF, ABCC2, RAB10, ALB, MAPK1, NNMT, PNPLA6, PFN3, TRIM13, MAOA, NPM3, MGAM, TGS1, ESR1, NGFR, PSIP1, IL1B, MARCHF5, RIDA, TAS2R13, KIF2A, AQP4, PDHA1, NEDD4, PRKAA2, NQO1, HSD17B10, EHHADH, TUBA4A, GPRC6A, SLC22A1, AHR, SCG3, GLUD1, HLA-C, C1R, TAS2R38, FLVCR1, ADCYAP1, DVL1, BST1, CEACAM6, CHP1, P2RX1, PAX4, NEDD9, ADH4, KLK7, GPR55, HSD17B7, CISD1, SYP, NOS3, CD2AP, MVP, TCEANC2, H3C6, UBE2K, CD28, FFAR1, ADI1, PHF1, CARD16, NR4A2, ACO2, SPZ1, CUL9, FCGR3A, XPO5, PRSS2, MIDN, PLB1, CACNA1A, CNR1, RAD51B, CA12, REN, HSPA9, PRKACB, LCLAT1, LTF, DUSP26, NFE2L1, CPLX1, GLS, CCL3, CHDH, P2RY2, PCP4, FBXO7, GAST, ZFYVE26, SBNO2, DRD3, NR1I3, SLC52A2, MEGF8, COL19A1, THAP1, LCN2, CXADR, ANKK1, ZNF165, GPR143, SELENOH, GET3, CASP9, TP63, RGS2, USP37, TM7SF2, BCKDK, SAGE1, CCK, GSTK1, GAP43, SLCO6A1, MRGPRX4, LGR6, CD47, SLC11A2, REL, SMUG1, GSTM2, PLD1, SHMT1, HOMER1, GLIS1, FSIP1, DAPK3, TMEM163, ANGPT1, CBLL2, USP13, ASPSCR1, MMP9, PPP1R9B, FASLG, GRIK3, GSR, PROS1, NRTN, ABCA5, NTS, PEDS1-UBE2V1, LDLR, PPBP, CNBP, ARFGAP1, MAT2B, COL17A1, SEPTIN14, CYP1B1, VDAC1, PRDX2, PDPK1, NDUFA2, RAB6A, TPT1, LINC02210-CRHR1, UCHL3, LINGO2, GNAQ, LSM2, PAPOLA, CFP, SNAP25, SOD3, GPR37, MGLL, CACNG5, RAB39B, B4GALNT1, ENDOU, AIMP2, NOS2, PKD1, NUBP1, BCHE, CA8, XRCC1, SELE, BAX, CIB1, PAK1, PIP4P2, RMDN2, TNKS2, GTF2H4, USP10, HOOK2, DPEP1, GPRC5C, CASP8, CSMD1, HBG1, DCTN1, PPIL2, NUB1, DHDDS, OPN1MW2, PGLYRP3, FZD4, PRRX1, RAI1, RHOT1, IL2RA, CD14, BCL2L11, FYCO1, CTNS, MT-ND3, HDAC9, AR, MAP3K11, KDM6B, KLC1, PTGES, CYP20A1, MRGPRX3, MYOC, TOMM40, RAB1B, EIF1, SYT11, MAP2, RIC3, FKBP9, TLR9, MAP1S, EIF4EBP1, FKBP3, PAEP, NEDD4L, TNF, BAP1, TRH, HMGB1, ENDOG, ACACA, STIM1, PPP1R1A, CYP2D6, VN1R1, MUL1, DLG4, TSC2, IGFALS, SLC14A2, BRINP1, CCND3, PPARA, LY6E, GRAP2, GAK, FBXO42, ERN1, CNTN1, SH3RF1, RAB6B, YOD1, MATN3, CP, ARF3, H3C12, F2R, CRK, HIP1R, CCR2, DMRT1, MCCC1, FN1, TFDP2, SLC2A6, DYNLT3, SYNJ1, CRAT, DNAJC12, PACRG, NIF3L1, DCDC2, SPN, PTX3, BPIFA2, TRPV1, SYN3, UBQLN2, PDE4A, PSEN2, APOB, MT-CO2, TLE5, NCAPD2, LRP8, ZNF253, NOX4, LILRB1, RPL32, PIK3CA, HDAC2, DTNBP1, DDX53, MCL1, KLHDC1, TIMM23, OBP2A, MAP2K6, SLC2A1, MANF, GRM4, SNX6, CSF3, PIK3CB, GRK5, SLC50A1, REG3A, ZUP1, CSF2, SBNO1, TFR2, BORCS7, ASIC2, PNOC, DBI, PLA2G6, PECAM1, TRPV6
Column: Table3.XLSX-coding_genes-Gene
Caption: Click here for additional data file

Paper: PMC9563388 (part 2 of 2)
